Paper: PMC9287322 (part 5 of 5)
Source: Rummagene, which extracts columns of genes from supplementary tables. Genes are given as human symbols even where the study used another organism, and not in the table's order.

Column: 41467_2022_31810_MOESM3_ESM.xlsx-Supplementary_Dataset_1-Gene
Caption: oxidize, covalently biotinylate, and then isolate N-linked glycoproteins from four multiple myeloma cell lines (KMS-**1**)  Dataset 1
Genes (1424): PPM1L, ABCB10, GET1, CLN6, CAMK2D, SLC3A2, S1PR4, SLC1A3, MTX1, GPAA1, RAB30, CXCR3, TPBG, PLXNB2, CYC1, MAN2A1, FASN, ATP6AP2, GPC1, LBR, SLC12A4, CSF2RB, LIN7C, TMED3, ADAM17, ITGA6, DCBLD2, LPCAT1, EFNB1, RAB39B, TM9SF3, RPN2, MT-ND5, MGST3, SSR4, MIPEP, IFNAR1, KCNA3, TMX1, ATP2B1, TNFRSF1B, LILRB1, LRRC25, ITGA9, INTS2, SLC38A9, SIRPG, P2RX7, GXYLT1, ROBO1, NPC1, BCL2, JAGN1, CD79A, LRP6, MYCBP2, RHOG, GPR108, STX11, LMBRD2, PANX1, TMEM11, ACSL4, NDFIP1, TSPAN3, GOLIM4, TPST2, EFCAB14, SPCS1, THY1, VLDLR, CISD1, HLA-A, MERTK, SEC63, LMAN2, NDUFA13, HLA-C, LAMB3, ABCB7, IFNAR2, TRAF3, SLC35F2, LSR, CSF1, LSAMP, CLCN7, SLC2A5, ABCG2, IL3RA, RPSA, ULBP2, CDH4, CHAF1B, AMFR, RHOA, TPCN1, PIGG, SMPD4, SFXN2, ICAM2, STX4, EHD1, CYP20A1, TMCO1, IGF2R, LAMP2, ST3GAL1, NTRK2, MRC1, TMX4, ACSL5, IL10RB, SLC4A7, ITGAL, ADCY7, ITGB1, YES1, STING1, ELOVL5, RAB3D, ST3GAL6, ANO9, NDUFB11, GGH, MFAP3, HLA-DRA, SLC25A17, EMC10, RNF5, PPP1R16B, STIM1, LAX1, FCMR, TNFRSF13C, CD44, LAIR1, LPAR5, KIRREL2, LAMP5, MT-CO1, SLC35B1, SLC25A32, SYVN1, SLC67A2, CHRM3, TMEM43, F2RL3, MAN2A2, MPV17, COMT, IKBIP, SLC15A4, ATP2B4, COQ8A, RAB8B, GPHRB, ACP2, ABCB1, SLC25A46, WFS1, GAGE12G, OGFOD3, SELENOK, F11R, ADGRG5, FLVCR1, ASPH, RASA3, LYSMD3, SGPP1, NAALAD2, ATL2, SLC9B2, PHKA2, XK, SLC16A1, KCNA2, YPEL5, CIB1, STS, EMC7, CD37, ALG5, TIMMDC1, RNF149, SCO1, GNA13, CYBA, MT-ATP8, ANKH, HLA-DRB1, SLC25A19, NCAM2, TMEM263, MYADM, CD99L2, FIS1, EFHD2, MAPKAP1, SLC30A5, SFXN3, SLC38A7, SPINT2, SIGLEC10, ATP6V0A1, HSD17B7, AP2M1, GPM6A, ADGRG1, SLC38A10, IFNGR1, SLC22A5, ITGB5, TENM4, RNF130, DDOST, SLC25A40, TMEM161A, PTAFR, NCR2, SEC62, AFG3L2, SEMA4C, ABCC1, COX15, GGCX, CD27, ALG10B, PREB, ADAM15, ROR1, FCHO1, SLC7A11, CD74, LILRA2, SEMA4A, ADCY9, SEC11A, PLXNC1, ENSA, XPR1, PEX12, SNAP23, MBOAT1, AP2B1, TMEM186, SLC39A14, MEST, MFF, CUX1, NEGR1, CD47, TACSTD2, GAPVD1, ITGB7, TLR7, TMEM9, DSG2, KIDINS220, LY9, TMEM126A, ICMT, SLC30A9, TRAM2, MAN1A1, SCAMP2, ST8SIA4, PTGFRN, SLC7A2, DHRS7B, IGSF8, HLA-DQA1, LRRC8A, MGAT4B, PXDN, FLT3, DHCR7, PLXND1, MMP14, TYRO3, NRCAM, ST6GAL1, APBB1IP, HM13, GNPTAB, ATF6B, TMEM33, OCLN, ERAP2, CCR1, SLC25A3, CXCR4, HACL2, FOXRED1, SLC12A2, LRRC59, KLRG2, SLC38A1, PCNX3, CD276, SPTLC2, AP2A1, SIGLEC9, PNPLA8, MAVS, PLPP1, BLK, RAB5C, GLIPR1, SLC12A6, POR, NDUFB6, PTK7, ADGRE5, PTPRE, FLRT3, ACVR1B, SLC25A30, SLC7A5, ADGRE2, PILRA, SLITRK1, STT3A, NDC1, CCR6, MUC1, PTPRC, NECTIN1, ADORA2A, DMD, SNTB2, P2RX1, VKORC1L1, LPCAT4, FAM171B, CISD2, TNFSF4, PLD4, NRP1, RHOT1, ITGA8, CD55, SSR3, PCDH1, ERGIC3, SLC11A2, FCER2, IL2RG, RFTN1, PIGB, CD33, MME, TAPT1, DSC1, TOMM20, SLC38A5, RHEB, MOXD1, SRC, RELT, YIF1B, FKBP8, SCD, BLTP1, CLN3, CD151, NAPA, CDKAL1, AP2A2, IL18R1, TNFSF9, PTPRS, GOLM2, ESYT2, SLC6A8, RNF122, KIAA2013, ALG6, EFNA1, GNG7, NPTN, ITM2C, CLIC4, CD53, GOLT1B, SLC25A11, FAM8A1, SLC9A6, FCRLA, PDCD6, CDH17, SYNE3, LGALS1, TOMM22, TMEM259, CHST12, APMAP, ABCC5, ERLIN1, RP2, TNFRSF8, BTN2A1, CD1C, TAP2, GALNT2, STX7, PEX11B, SCD5, TMC8, SMAGP, CNTN1, CDIPT, ICOSLG, SCO2, ATRN, SLC44A1, HLA-E, SLC30A7, RAB39A, ERBB3, TMEM245, SLC6A6, SEMA6D, S1PR1, JAG1, SYK, STRA6, RAB8A, BPNT2, PON2, TTYH3, PLXNA3, TMED9, PTDSS1, B4GALNT1, NCSTN, SEC61B, GAGE12F, GDAP1, RMDN3, EVI2B, CALHM6, NOTCH3, TM2D2, CD274, TAP1, EPHA3, PHIP, SLC9A7, CLASP1, NSDHL, AGPAT2, SLC25A23, PODXL, YIF1A, ABCB6, WNT5B, VDAC2, GPAT4, STBD1, IL6R, SCARB1, CD200, ATP7A, GPR15, PDCD1, SLC25A26, TNFRSF10B, MRC2, LILRB3, RAB11B, GLG1, DPY19L1, CD79B, SLC29A2, CKLF, RECK, FAR1, EFR3A, ABCA7, MFSD6, MGAT5, SLAMF7, TNFRSF17, LSP1, EMP3, SLC31A1, ATP2A3, CD70, CLEC2B, EIF2AK3, MFSD1, MACO1, SIDT2, P2RX4, PLD3, FDFT1, ICAM1, EFTUD2, SLC25A22, TXNDC11, SLC22A16, TBC1D9B, ADAM9, KRAS, PIGO, CAP1, JAG2, ADAM23, PIP5K1A, DERL1, TIMM17B, HLA-DPB1, LRRC26, SLC37A4, SLC43A2, HHLA2, TMEM200A, STK10, LYN, SURF1, NCAM1, MGST1, PRKAR1A, OSBPL8, SLC4A4, FAM20B, ABCD1, ADAM10, ATP2C1, EPHA2, CLEC7A, PIGN, ATP11A, HLA-DRB3, MYO1G, TIMM50, TAPBPL, NCKAP1L, DLG1, SCAMP1, ABCD3, SYPL1, CHPF, MT-ND1, ROBO2, WDFY4, CLIC1, LMTK2, BCS1L, MPP1, EPHB2, MAN1B1, CD300A, PGAM5, TMEM70, IRAG2, ATXN2L, TXNDC15, SLC29A1, OPA1, CD58, PNPLA6, CCDC51, TSPAN4, NECTIN2, SLC19A2, TMEM237, SLC39A7, SLTM, SEMA4D, ABHD16A, TRAM1, NTSR1, GGT7, STX5, ATP5MK, VAPB, PTGER4, ATL3, YIPF2, SLC25A15, FGFR1, GNG10, ATP11C, TMED5, ABCB11, ICAM5, LRRC4B, CCR7, SPARC, TSPAN33, CD80, SORL1, SCARF1, HLA-DQB1, SERINC1, SPNS1, IQGAP1, SLC25A20, VDAC3, NOC4L, ITGAX, B4GALT7, ACKR3, TMEM248, SELENOT, ERLIN2, LETM1, PIEZO1, MTDH, ALG3, CIP2A, SLCO4A1, TMEM51, SLC45A4, CHPF2, NOMO2, TMEM165, NRP2, CSPG4, CLDND1, TSPO, TGOLN2, STOM, SCARB2, EPHB4, SLC25A51, YIPF1, GOLM1, TMEM94, FADS3, RAB27A, GGT1, UBIAD1, PRRT3, CERS2, CD19, RAP1B, PGRMC1, RTN4, ITGA4, MILR1, MPDU1, SLC9A9, ATP8B2, ERGIC1, C16orf54, EI24, HAVCR2, SLC22A23, FOLH1, VDAC1, CRTAP, FN1, ANXA2, APLP2, ITGA5, SLC1A5, B3GAT3, DHCR24, HLA-DOB, VSIR, NAE1, RAC1, C1orf159, TSPAN14, GRM4, SLC46A1, EPCAM, SLC2A1, TMEM68, MFNG, NT5E, AGRN, RACK1, SFXN4, BTN3A3, SERPINE2, RRBP1, SYT1, ZDHHC5, NKTR, ICAM3, GNG5, SMAP1, TGFBR1, BRI3BP, WNT5A, UNC93B1, SYNE2, NCEH1, PCDHGC3, FAM171A1, MCL1, TGFBR2, TRPM4, TANGO6, CD81, SLC26A6, CYBC1, ITGA2, CXCL16, SDK1, JAM3, PTPRCAP, PSD4, RAB18, ESYT1, C5orf15, B4GALT1, SGPL1, TMEM205, SIGIRR, IL21R, FAM234B, MPZL1, TAOK2, NDUFB1, ZMPSTE24, TMPO, CD22, LRP10, PLAUR, ELFN2, KDELR2, CD83, CD8B, SLC2A3, SCAMP3, DNAJA1, ERMP1, CADM4, GLT8D1, JAM2, CD28, PLPP6, GRK6, CHSY1, TMEM67, KIRREL1, TIMM23, PVR, BAX, SLC25A1, FAM174A, MCU, PTDSS2, PTPRK, DAGLB, YTHDF3, CD101, CD82, ATP6AP1, MAN1A2, YME1L1, RRAS2, CR1, SSTR3, UBAC2, NOTCH1, MFGE8, ERAP1, TLR10, LPAR2, GPC4, SLC25A5, ADAM22, UGCG, PLXNB1, UBR3, SLC43A3, BCAP31, PRKD2, CD38, LLGL1, ADCY3, PARL, EPHX1, NCR3LG1, RAB29, SEC61G, ANTXR1, HLA-F, ACVR1, ADGRL1, ITGA3, ATP13A1, MSN, HYAL2, COX7C, RAB35, TMEM201, PIGU, SPPL2B, HGSNAT, TMEM117, SACM1L, ARMCX3, RAB1B, FAM171A2, ORAI3, CLEC17A, FUT8, GPR107, TIMM29, CYB5R1, SLAMF6, ESAM, STARD3, SUSD3, LILRB4, GOLGB1, VSTM4, DISP1, MPC2, BSG, TNFRSF10A, TLR1, NLGN4X, ENPP4, LMAN1, ST3GAL5, SLC20A2, MET, NDUFB3, DERL3, CD226, CYBB, NCLN, SLC39A6, SLC67A1, SLC16A3, ENG, ADGRG6, CDS2, TIMM21, SLC33A1, PGRMC2, FNDC3A, FLOT2, RMP64, CDC50A, PHKB, SLC7A1, GALNT7, AUP1, PIGK, SPG7, ITPR1, CA9, ATP1A1, RAB5B, SLC35A4, NLGN2, MIA2, ENTPD1, MGAT1, ANTXR2, SGCE, CDON, VPS35L, CNNM2, CYP51A1, MCOLN1, SLC5A6, ANO6, PTPRM, TMX2, VAPA, ARFGEF3, CD9, FLOT1, OXA1L, EHD4, SLC16A10, SLC30A1, MT-CO2, ITPR2, MCAM, SLC5A3, TMEM214, RAB38, IL7R, NDUFB4, SLC25A10, LIME1, CPM, EMC3, MFN1, SLC25A12, SLC35B2, ADAM19, TLR9, ADCY6, ITPRIP, CLEC2D, SLC23A2, SLC12A9, MARK2, PCDH12, GLMP, AP2S1, TOR4A, MTFP1, DIAPH1, GLCE, SLC26A2, DDR1, ITFG1, RAB5A, AGPAT3, CNR2, FAS, ATP13A3, GOLPH3, ALG8, SLC2A9, FNDC3B, PODXL2, POMK, GPR55, CACNA2D1, CEMIP2, HLA-DMB, LAT2, CCR10, ACVR2A, MICOS13, PLXNA2, SLC1A4, ATP1B3, TMEM132A, TGFBR3, OSBP2, SURF4, LEMD3, GALNT10, HVCN1, VAMP8, CYB5B, LMF2, EVI2A, SLC6A9, BST2, SLC2A6, CD4, RAB9A, KCNAB2, KCNMA1, CD1D, LRRC8D, ALG11, LRRC8C, YBX3, SLC35E1, SUN1, TMEM126B, TSPAN15, FZD2, NECTIN3, CALCRL, ALOX5AP, STX18, ARHGAP17, SEL1L, DSC3, GPC2, MELTF, ADAM28, LRP1, INTS5, F2R, CPD, MAST1, PEX3, SLAMF1, CEACAM1, RUSF1, TMEM97, RAB33A, XXYLT1, PROCR, TM9SF4, NFXL1, ALDH3A2, GPR180, CD69, RFT1, TOR1AIP1, DDX11, LMBRD1, UGT8, LPL, YIPF3, ST14, L1CAM, PACC1, ATG9A, FOCAD, SLC44A2, CDC42, SOAT1, RHBDD3, RTN4RL2, COX20, VAMP7, TMEM120A, SLC7A6, ALG1, GPR132, P2RX5, PCDH9, SUN2, TMEM123, SLC4A2, TRPM2, ODR4, DSG1, TRAF3IP3, SPPL2A, TMEM154, UNC45A, TSPAN9, SSR1, INTS1, UXS1, RDH11, ATP11B, MMGT1, ANO5, TMEM167A, TMEM38B, DOLPP1, MLEC, ADRB2, TMEM87B, SLC39A8, NEO1, LCLAT1, CNTNAP3, PISD, SIGLEC5, TMED4, RPN1, RHOT2, PTPRF, SLC4A11, ATP1B1, SLC52A2, NEU3, MFSD8, CR2, EMC1, SLC9A1, PEX16, HLA-DOA, CLGN, STX17, IFNLR1, FCGR2B, MIA3, TMED2, ITPR3, LRFN2, ABCC4, GALNT1, SLC7A7, LPGAT1, FCGR2A, SLCO5A1, APOOL, RRP12, TMEM87A, PECAM1, ATP5MF, MCOLN2, CDH1, TNK2, STT3B, CD86, RAB2B, ANO1, ITM2A, EBP, APP, HERPUD1, TMEM147, NDUFB5, TMEM59, TM9SF1, TFRC, SLCO2B1, CYSLTR1, HIGD1A, TAPBP, SEC61A1, INSR, CD2, CNTNAP1, ZFPL1, TMEM131, SRPRB, CMKLR1, TLR6, DNAJA2, TOR1AIP2, PICALM, TMEM192, BASP1, CD99, KIAA0319L, SDC1, B4GALT3, ST6GALNAC4, CD96, CD72, SERINC3, TMEM63C, ACSL1, NOB1, TMCC3, JKAMP, TMC6, HACD3, SRGAP2, TMED10, CD320, HS2ST1, ITGAV, SLC25A33, MICA, LRFN1, IGSF3, SLC75A1, SIT1, ATP1A3, CD46, CPT1A, P2RY8, VKORC1, PRMT8, BTLA, TM7SF2, LY75, ERGIC2, CNNM4, TLR4, MBOAT7, LDLR, IMMT, TENM3, SLC19A1, TOMM70, SELL, MFN2, TNFSF14, CLCN3, SLC16A7, ATF6, PTTG1IP, AAK1, ADAM8, KTN1, IL27RA, CD84, FAT1, ADGRA3, CEPT1, UBR4, EDEM1, CNNM3, MUC21, SPTLC1, HSD17B12, ABHD12, NOMO1, VMP1, FAM234A, DAD1, IGF1R, SEMA7A, ENPP1, SLITRK5, FZD1, MTCH1, NOTCH2, GALNT3, BCAM, QSOX2, LRIG1, GPC6, TNFRSF18, CLPTM1, NNT, MT-ND4, CERS6, TRPM7, UBE2J1, TNFRSF4, TMEM138, SIRPB1, AGPAT5, ENTPD8, PLP2, RRAS, HCLS1, LAMP1, TECR, VPS28, ATP8A1, SDK2, DGAT1, GPRC5D, SLC25A42, CD36, COQ8B, ITGA1, ITGAM, KCNQ5, CD109, CLPTM1L, CELSR2, GIMAP1, MGAT2, CD7, ABCA1, COX6C, FKBP11, MFAP1, ITGB3, CHL1, TMEM106B, ARL6IP5, SMOC1, SDHC, RHBDF2, TCIRG1, POM121, COMTD1, CLIC2, CXADR, IL2RB, DSC2, TMEM63A, ERN1, DPM3, MMP15, SLC39A10, BTN3A1, SFXN1, APH1A, ADA, SLCO3A1, HACD2, SEC22B, IL12RB1, IL1RAP, S1PR2, ADGRL2, ATP6V0A2, ACSL3, SLC8A1, RELL1, CANX, SLC25A16, MANEA, HLA-DRB5, CADM1, RALB, CNP, B3GNT2, SORT1, LRFN4, RER1, EMD, LMAN2L, GALNT6, CELSR1, MAGT1, PTPRG, TRPV2, EMB, BTN3A2, SEMA4B, TMEM209, GIMAP5, SEC11C, SELENOI, B4GAT1, FADS2, GPR183, USE1, DDR2, VCAM1, SLC38A2, UQCRFS1, DPEP1, ELOVL1, SPCS2, TMEM179B, SV2A, RHBDD2, SLC20A1, SNTB1, PLXNA1, SLC35A2, GPAT3, NEMP1, EFNB2, TM9SF2, IL17RA, M6PR, PIGT, LTAP1, TEX10, HLA-DPA1, DCBLD1, STEAP3, RYK, SLC25A4, CD93, SLC12A7, ATP6V0D1, ITCH, PTPRJ, CD59, CD40, PIP4K2A, TENM2, ATP8B1, MTCH2, PROM1, SIGLEC7, CD63, FFAR2, TNFRSF10D, ECE1, HLA-B, SYNGR2, SLC25A6, HERC1, ALCAM, LNPEP, SLC17A5, SLC35C1, FAM162A, TMED7, SIRPA, ALG2, CLCC1, ORAI1, TMEM63B, TMX3, ATP2A2, ULBP3, LPCAT2, BROX, TM7SF3, IL6ST, DCXR, PTPRA, SPCS3, EMC4, RTN4R, CD48, FZD6, GYPC, NRAS, SLC25A25, MRS2, MOGS, SLC43A1, TNFRSF13B, HIGD2A, LRBA, SPN, LRP8, ELFN1, SCRIB, NUP210, CACHD1, CCDC47, PIGS, DCC, KCNN4, PDGFRB, LPCAT3, SLC25A13, NDUFB8, MCUR1, DERL2, MYORG, BMPR1A, DAG1, SLC27A4, PTPRD, P2RY10, SLC30A6, ALG9, SLC25A44, TMED1, BMPR2, CKAP4, SLC25A24, IER3IP1, ERG28, KDELR1, LRRC8B, HLA-DQA2, ITGB2, DNAJC16, ATAD3A, HLA-DRB4, YIPF5, MSMO1, CPNE1, PLPP3, PRNP, FADS1, DNAJC1, PDCD1LG2, C3AR1
